Paper: PMC13740325 (part 1 of 4)
Source: Rummagene, which extracts columns of genes from supplementary tables. Genes are given as human symbols even where the study used another organism, and not in the table's order.

Column: 41467_2026_78415_MOESM5_ESM.xlsx-Fig_5B-tumor
Genes (1800): PFAS, FARSB, CRYAB, KHSRP, PRPF19, CFI, PLA2G4E, ACP7, MYO6, GOT2, CSE1L, FBL, BRCC3, STIP1, TXNDC17, RTRAF, HLA-A, ANXA6, ALDOA, CPM, NCSTN, HMOX1, CAPZB, RPS24, LSS, HNRNPA1, TMED9, DECR1, MSL1, AIMP2, STT3A, FUS, SNAP29, PPME1, DSC1, CPEB2, SERPINB3, RPL18, VIM, H2BC11, VPS18, TMEM33, CRMP1, NIBAN2, CBR3, H3-4, FAM8A1, SARS1, CAD, HSPA4, CTSV, JMJD7, FTH1, HSPA2, TM9SF4, DNASE2, NUCLEOLIN, LRG1, ENO1, CRABP2, PSMA2, PDIA3, SLC44A1, PSMD7, NDUFB10, ESYT1, RNASE7, SF3B3, CYSRT1, MUCL1, PRDX6, GPHN, H3-7, CNP, EMC1, RPL13, NAAA, RPS12, SOD2, IMPA2, RPS17, NEU2, KRT32, HP, ESYT3, VPS35, WDR62, HNRNPH1, DIP2B, TPM1, XDH, IL36A, RAE1, COMP, PSMC3, TPM2, EIF3CL, RPL30, PRDX4, SEPTIN5, MPO, PSMD1, NAXE, SNX5, SERPINA4, PGLS, ANXA3, LOC102723407, LMTK3, SNRPB, GSPT1, FABP5, ACTBL2, PEBP1, CKAP4, RDH12, TPM4, RPL15, ACTA1, PMVK, PPCS, RPIA, GNPDA2, RAP1A, SERPINB1, ALDH7A1, FBXO45, AFM, KLK14, HOMER2, PLA2G4B, HLA-DRB1, UBE2I, EPRS1, PPP2CA, SERPINE2, GCA, DNAJB6, TOR1AIP1, RAB2A, MAPK13, SQOR, CTSB, NHERF1, ARF3, BPIFB1, LANCL1, EML2, ARF5, KLK5, DNASE1L2, VPS4B, FNTB, PFDN6, SH3GLB2, PODXL, PSPH, PPP3CB, CNDP2, DHX9, PHGDH, BLMH, HNRNPC, NSF, GBA2, EFL1, C4A, EEF2, DDX39B, IPO5, PGLYRP3, DDX19B, PPP2CB, GCN1, CPEB4, RPS20, H2BC4, DYNC1I2, IGLL5, GLO1, NKPD1, RPLP1, GLTP, SACK1H, NOL12, CTSA, ATP5F1D, SCEL, ERP44, ABCD3, LSM8, CAMP, GARS1, SEPTIN8, HNRNPU, KRT1, ITIH4, ASS1, RNF39, CAPNS2, CFH, PSMA1, DCTN2, SPINK5, ANXA2, DSC2, PNP, SSBP1, KRT3, UCHL3, VDAC1, USP2, RPL29, FGG, CPNE8, ZG16B, RPS5, KIF5B, ERAP1, MYO5C, STAT3, PSMD5, CAPN1, SNAP91, DPP7, ECPAS, CUTA, AIMP1, MIF, RBBP5, ANKRD22, MYCBP2, KNG1, ENO2, UBE2D3, ATP6V1G1, PURB, DYNLRB1, EZR, EIF3L, EIF5, AHSG, CKMT1A, GNS, NUCB1, AZU1, SERPINF1, COMT, SPRR4, PPIA, UROD, CCT2, ATP6V1C2, SEPTIN7, RHOG, CSNK2A2, TRIM29, ATL3, RALB, SSR4, PGM3, CRIP2, UGDH, CTPS1, PGM2, NME1, ZMYM3, RAB6A, CAPNS1, TTN, YWHAB, MYH14, AP1M2, HEXB, PPL, PPP6C, HNRNPD, PRB1, RPL17, GPNMB, HDLBP, BCAP31, RUVBL1, CHMP4B, COPZ1, MLEC, H2BC3, PSMC2, TUBB4B, NAPRT, GPRC5A, TACC2, OPLAH, RPS6KA3, LPO, TTR, ECHS1, HPCAL1, TKT, TXNL1, IL18, DDX1, EIF6, HSP90B1, S100A10, ADAM10, RPL26, ABI1, LYPD3, SF3A1, RUVBL2, LPIN3, TGM5, COPB2, CTNNB1, VARS1, HPCA, CSN2, CST6, PTGS1, NDRG2, CPE, ALOX12, SET, HSPH1, CPNE3, KLK3, NAGLU, TUBB2A, SHMT1, YKT6, PMM2, ITPA, TNPO1, PFKFB2, PICALM, URI1, TPD52L2, PLBD1, LCN1, THBS1, MAT2B, TMEM43, ARPC2, EIF5A, RAB8B, ARPC3, LORICRIN, RPS9, MYG1, KIF13B, ATP5F1A, HDGF, NEU1, TRIM62, MAP1LC3B2, PSMC4, DBI, BPIFA2, CTSG, COX4I1, SEC22B, ATP5PO, ARHGAP29, CAND1, ME1, LCMT1, QSOX1, LDHB, ACP1, CKM, LMO7, UGP2, EHD1, RAB5A, HLA-DRA, UFD1, FGB, GLA, DYNLL2, STXBP3, DPYSL2, LCN2, TUBA1B, WDR91, AP3B1, CALR, PSMB6, DPYSL3, TMED2, MYH3, LRRC15, DNAJA1, NQO2, PLEKHH1, AP1G1, PITPNA, CALM3, RO60, GDA, SULT2B1, TMX3, XPO1, COMMD3, PDCD6, S100A7, RPL12, SLURP2, EXOSC2, G6PD, CPEB3, VDAC2, MAPRE2, PMEL, CLN5, RPS3, CLU, PRSS3, HNRNPL, TGM1, PRB3, PLG, LPL, MAP2, TARDBP, UBE2V1, MYDGF, RPL4, ITM2B, EMC7, ERH, TMX4, CRNKL1, VBP1, GPLD1, TUBB6, PTBP1, ECH1, PIP, CST2, UQCRC1, VDAC3, CD109, MANBA, UBE2N, GSDMA, STARD5, EEF1G, RPL27A, MYH8, NAGK, ST13, MACF1, PTBP3, CORO1B, CD36, MTAP, C5, CGN, RPEL1, APOA4, DDX5, CDH1, CTSH, ARHGDIA, ATP6AP2, PSMD13, ARG1, GNG12, GRHPR, TIFA, RPS10, TUBA3D, PDE4DIP, PEPD, PSMC6, SERPINB9, USP5, PTK6, SMPDL3A, IMPDH1, PSME1, TTLL12, KIR2DS3, ABCA12, RAC1, A1BG, RNASET2, UQCRC2, PPIB, TREX2, SERPINB6, TPM3, BAIAP2, PRELID3B, SLC25A5, TWF1, HSD17B10, CHMP4A, SERPINB13, CCAR2, NIT1, ACP2, LCN15, KRT6B, PPP2R2A, ALDH2, ESD, H2AJ, CTBP1, ATP6AP1, GALC, SLCO1B3-SLCO1B7, PSMA3, CAMK2G, APPL2, ACO2, NAXD, HSPA9, PSMA4, APPL1, COX5B, MYL6, RPL24, SHPK, MYL1, IGFBP7, S100P, SPRYD7, SCGB1D1, GDPD3, TMED10, P4HB, GC, PDLIM2, BNIP2, RPS15A, MUC3B, TOLLIP, UBA1, CARS1, RPL26L1, CPVL, COMMD5, GDF6, RTCB, KRT13, RPLP2, CCT6A, SRPK1, RPL21, HSD17B12, ALOX12B, S100A7A, BBOX1, NUDT16, RAB5C, ALDOC, CCT3, S100A2, SLC25A3, GDE1, CD5L, FAHD2A, SH3BGRL, GOLM1, CD9, HSPE1, ARSF, HGS, PKP1, HSPB1, NUCKS1, SYNGR2, RELA, MUC15, WARS1, SPTAN1, CUL3, SEPHS1, MYO1B, RPS28, SSR1, SLC30A1, CDH13, TUFT1, ACSL1, GPI, MGLL, KIF15, MRAP2, PYGB, DYNLT1, GATD1, OFD1, CTTN, C8G, HMGN1, DHX15, ANXA8, C7, EEF1A1, GGCT, KCTD5, HSPA6, TNNT3, NIPSNAP3A, GALNS, FAHD1, HDDC2, AK1, RAB25, RPLP0, CAMK2D, COPG1, FGA, LTA4H, ARHGAP1, MAPK3, RPS23, BTN1A1, PPP4C, STARD10, H2BC15, MROH1, ULK3, COPB1, SEPTIN2, HPRT1, ACLY, KRT9, DERA, SRSF6, BPNT1, HSPA1B, CASP14, MYH7, PSMA6, CARHSP1, KRAS, EXOSC5, RARS1, EEPD1, GBE1, UNC45A, HK1, ARPC1B, CCS, KLHL18, IDH2, APOH, CAMK1D, TMEM205, SH3GL1, DIABLO, PAAF1, ITIH1, NEDD8, NAPA, AMIGO1, GLRX, PSMD12, BTF3, ARHGEF10L, CAPN2, DSG1, LY6D, EIF4G2, C3, RPL13A, AHCYL2, PA2G4, RAB1B, PITHD1, EREG, LGMN, H6PD, ARHGDIB, TMOD3, C1QC, HTN3, WDR45B, NARS1, SGSH, PRCP, HAL, TJP1, SCGB2A1, MOK, PIGR, PRKACA, TMED3, SCGB2A2, H2AC7, TMED1, COPG2, LRSAM1, ALDH1A1, KPLCE, NCKAP1, HSPA1A, SERPIND1, PI4K2A, COPS6, EXOSC6, TGM3, NLRP10, PRKRA, DDX17, PCYT1B, PRDX1, RTN4, PRPSAP2, LXN, H2BC12, PLTP, HSPA5, CTSC, HNRNPUL2, CDC34, DTD1, WBP2, SIDT2, CS, CRIP1, LENG1, ATIC, UBB, RNPEP, HMGA1, IL1RN, HRG, DSG3, CSDE1, FLNA, MGST2, MCEE, NAPG, PSAP, CAPZA2, SPATA16, RPSA, LSM2, RBKS, RAB35, DNPH1, STRN, IFI30, NUDC, DDAH2, AP2B1, MARCKS, EXOC5, COL1A2, ERGIC1, HNRNPM, PLK3, PTPRE, NRDC, LONP2, VPS41, RPL23, ACTR3, OLA1, QPCT, PSME2, NMNAT1, DLST, MPST, DMBT1, MTCH2, CALU, SPRR3, MLF2, HNRNPA2B1, NUDT5, BSG, LMAN1, LMNB1, CSNK1A1, SEC61A1, BLOC1S2, GNB1, TUBA3C, SVIL, HPSE, TRAP1, OR9K2, POF1B, S100A12, KPRP, DCTN5, CSNK2B, PSMC5, HSPA4L, PKM, CALCOCO1, ARF1, LTF, DAD1, CYB5R3, LHPP, APRT, DLD, PSAT1, ACTN1, CFL1, NUCB2, H2AC12, BDH2, ACTR1A, OXSR1, RPS6, SERPINA3, CTSL, PYCARD, MAB21L4, BPIFB2, NCCRP1, RPS13, S100A13, GSTP1, YWHAQ, MUC5AC, SPPL2A, CD14, GBA1, TRMT13, MYH10, PSMD11, WDR77, VTN, CCT4, EIF2AK2, CKB, NIPSNAP1, KLC3, SPCS3, VPS26B, B4GALT1, CD207, UMPS, PDE6A, NANP, SUOX, GDI2, AHNAK, ARAP2, ERO1A, SMR3B, MYL12A, SEMG1, NUP210, PRSS2, TMED4, YWHAZ, RAD23B, EPS15, BRD10, NPEPL1, EEF1B2, GTF2IRD2, QDPR, MT-CO2, SDR9C7, ATP6V0A1, MAN2B1, ANXA7, HMGB1, RPL8, LAMTOR3, AGL, AHCY, STRAP, HNRNPH2, PLSCR3, ERBB2, ELL, LARS1, CCDC6, ADPRS, CAB39, TUBB, CRYZ, SSB, PCMT1, GANAB, HEBP2, GET3, PLP2, ARPC5L, BASP1, HECTD1, CALM2, PSMB1, FAH, ACOX3, CREG1, PDCL3, RNF13, CST1, GMFB, DHCR7, TOM1, MLXIP, PSMB5, AQP5, PGP, DDB1, RPS18, XPNPEP1, AGT, AP2M1, PSAPL1, RPS21, ALDH16A1, TECR, CSTA, SNRPE, RTCA, RPS26, PCYOX1, CYP4F22, PRXL2A, SH3BGRL3, CST3, EIF2S3, SFPQ, CTBS, CAPZA1, LRBA, PADI1, NIT2, PPT1, PRH1, DCD, GLB1, FUBP3, CDC5L, GSN, LSM3, ADK, GOLGA2, SEMG2, ARPC1A, HSPA8, SERPINA7, BLVRA, SNX2, GPX3, RPS27A, LAP3, IL36G, PGRMC1, UGGT1, RACK1, AKR1E2, CA6, VCP, ATRN, RAB14, EIF3I, INPP4A, DES, SNRPG, USP14, ATP6V1H, COL6A1, PKP3, RPS15, MFGE8, SYNCRIP, RPS3A, ISOC1, CD59, PPP2R1A, IDH1, SLCO1B3, SNRPN, EIF2A, PFKP, UCHL5, RPL27, HIP1R, CSTB, RNH1, GAPDHS, SLC2A10, CDA, PLCD1, ABLIM1, TPI1, VTA1, BKGD, EVPL, KRT78, S100A4, CFB, TRIM25, TRIM26, CTNND1, PLEC, PRDX3, CYC1, PRTN3, GATC, MYH4, PRKAR2A, PDCD6IP, KLK10, PSMB10, WDR5, GAPDH, CRNN, ABHD14B, IVL, AP2A2, FABP9, STAP2, LCP1, AKR1B10, NIF3L1, NACA, DUOX1, NPTN, HPX, EIF3A, SUN2, ACTR10, PRKDC, GAA, RPL6, REXO2, NMT2, YWHAE, ARPC4, SPR, NOMO3, CYCS, RAB11B, PPP3R1, TPPP3, ZNF26, DDAH1, FBXO27, TALDO1, ELANE, PCBD2, DYNC1LI1, PSMD3, NUDT21, ETF1, S100A9, LYZ, CCT7, PLS3, DHRS1, KRT27, SNRPF, PSMB4, PRKCB, ACTA2, ALDH3A1, LGALSL, SNAPIN, PAFAH1B3, S100A8, IST1, H2BC17, SOD3, RPL35A, KLK9, TNNC2, PPA1, H2AC14, DDTL, AP1B1, PEF1, MAP1LC3B, SERPING1, ANXA9, DPP3, C6orf132, PAXX, FDPS, H2BC12L, CBR1, RAB7A, ESRP1, JCHAIN, KLK11, F11R, PSMB7, ATP6V1B2, FUBP1, PLCXD1, IPO7, COMMD4, PGRMC2, RANBP17, PARK7, MAN2B2, IARS1, CUL2, UBL3, AMBP, SPEG, RPTN, CAST, ARF6, ACAP1, DPYD, EPS8L2, ATP5F1B, ATP6V1A, RAB18, APEH, PSME3, PLA2G4D, CST4, RPL34, MMP7, PRR27, BAG6, EMC10, ENDOD1, MTHFD1, BPIFA1, ERLIN2, TIMP1, TPP1, TMED7, HMGN2, APOA1, RPN2, MGP, IDE, SDHA, PYGM, PGC, HTATIP2, PFN1, CDC42, HSP90AA1, PDLIM1, MAPK14, EIF3C, SPAG9, SBSN, B2M, PGAM1, ALOXE3, SERPINC1, LSM6, REEP5, SERPINA12, SCARB2, ZNF628, ACAT2, C4BPA, PRRC1, M6PR, S100A16, MYO1E, CALML3, FBP1, PPP1R13L, GFUS, SFN, C1orf116, TMEM50A, CD44, DKC1, CAT, GNAI3, VSIG8, CHI3L2, SRSF3, APMAP, PC, COPE, PCBP2, SERPINB12, ABRAXAS2, AADAC, CP, ITIH2, FLT1, GSR, MAP2K2, H2BC5, NT5C3A, SERPINA1, PM20D1, FASN, C1QBP, ATP6V1D, HNRNPA3, HYI, CUL5, KRT79, VAT1, FUCA1, ERP29, ANPEP, PHB1, CAP1, NOMO1, GGH, GTF2IRD2B, SERPINB2, H2BC13, SEC11A, DDX6, PPP1CB, ANP32E, NMT1, PKD2L1, USP11, PAFAH1B1, ERLIN1, CLIP1, XBP1, LGALS7, CAPG, METAP1, PRMT1, EXOSC4, RPS14, BPNT2, C8A, ECHDC1, ANXA1, IL36RN, XRCC6, H2AC11, CEACAM5, RBM3, YWHAH, PPP6R2, CD47, PLXDC2, VPS26A, H2BC21, MDH2, CCT5, LNPEP, TMEM40, HSPB8, NPC2, HARS1, IQGAP1, NCALD, ILF2, PCYT1A, FLNB, MDH1, MOGS, DYNC1H1, DDT, DIP2A, CLTC, IDS, CTSZ, GUSB, NHLRC2, H1-4, RPL14, NECTIN4, TSG101, EIF2B4, PCBD1, MACROH2A1, PGK1, STX12, HEXA, LDHAL6B, AHSA1, PYDC1, PSMD4, NDUFB9, RAB10, ANXA11, SCGB1D2, ABHD17B, ADA, ZZEF1, TM9SF3, S100A11, RCC2, LIPN, LACRT, TYMP, LAD1, COMMD10, RPL10, RABGGTA, NEDD4L, TMCO1, RALY, ZNF510, YBX3, VPS29, TCHH, FSCN1, GNB2, PYGL, NRAS, GLYR1, SYPL1, NES, CPQ, LGALS3BP, MYO18A, AMY1A, RPL10A, PLBD2, NOTCH3, MSLN, AGBL2, MYH9, CMPK1, RTN3, CANX, PSMD2, NPM1, SORD, PLCB3, MAPK1, MVD, UEVLD, TXNRD1, SERPINB8, TIA1, RPL18A, ASB16, ARFGAP2, OTULIN, DSP, ACTB, PSMB2, CRPPA, CALML5, AHCYL1, GNPDA1, EPHX2, USO1, KIR2DS1, PLAA, EIF3E, ACOX1, EIF2S1, PSMB8, APOE, HBB, SNRPD1, CORO1A, SYNRG, GMPR2, GDI1, SCPEP1, CALM1, RPL28, KLK6, ACP3, AGA, LLGL2, S100A14, CLEC3B, MAP4, TPT1, A2ML1, UPF1, LYPLA1, CHP1, TUBB3, SLK, CRYBG1, CPA4, ASPRV1, EPX, TMEM256, AGO1, GLOD4, BRK1, SEC24C, TUBA4A, PSCA, NAGA, COL1A1, IDUA, EBP, MAL2, FMOD, HSPD1, DDX19A, YARS1, PFKL, H2BC18, ALAD, ENDOU, KPNB1, RPL5, CLIC3, TCAF2, NADSYN1, MANF, NT5C2, NBEAL2, ZNF185, EPS8L1, AGO2, TMEM106B, GSTM3, PSMD8, DHRS11, PABPC1, CPNE1, DSTN, PDIA6, MYO1D, QARS1, H3C1, CARD18, USP15, MAT2A, NOMO2, GYG1, PGK2, ATP6V1F, PURA, PGD, CPPED1, DSC3, PRDX5, RAN, ACP5, PSMB3, TCN1, RPN1, RAB27B, EPPK1, DDX39A, ORM1, AKR1C2, MUC5B, DTD2, MARS1, CORO1C, ITPR3, SDR16C5, ERMP1, RAB1A, RAB5B, RBM14, PWWP2B, GTF2A2, TP53I3, PRKCSH, ALOX15B, GSS, ANXA5, EGLN3, EEA1, PSMA7, CCT8, SERPINB5, VWA5A, TATDN1, WASF2, DENND1A, SRCIN1, USP7, RPL3, COPA, SIAE, GOT1, PHB2, PLA2G4A, ACOT7, LY6G6C, PIM1, MUC7, FKBP4, AARS1, GSTO1, CYB5A, ARL1, FN1, HRAS, H1-5, TAPBP, ACAA1, SRI, IL1A, ACOT13, SDCBP, ADH7, ALDH3A2, BTF3L4, EIF3B, AP4M1, WDR1, MEMO1, SMPD3, AGR2, RPL9, PRKD2, DYNLL1, TXN, TAGLN2, CA2, KRT18, HNRNPK, ORM2, PAICS, CYB5R2, PGM1, H2AC21, CA3, SUPT20H, CHMP1B, IL37, HIGD1A, VSIG10L, MSN, CEACAM19, COX7A2, GART, MYL12B, HTN1, AKR1A1, UBC, EHD3, RPS8, SEC23A, SOD1, PRSS8, PITPNB, PRR4, RPS4X, MAP1LC3A, WDFY1, TUFM, KDSR, CTNNA1, A2M, SRSF7, SNX3, CHI3L1, ASL, EWSR1, HSP90AB1, HSD17B4, UBA52, PLIN3, SNX12, NADK, TSN, NUTF2, SPTBN2, PON2, DNPEP, PREP, TLN1, ELAVL1, ACTN4, SNRPD3, DNM2, SLCO1B1, LMAN2, IMPDH2, CNOT11, ACTR2, SHTN1, TNPO2, DCTN1, EIF4H, DCXR, APOD, RPS11, TIAL1, HAGH, RPS7, UFC1, SPTBN1, PRB4, MYO1C, PRKCD, GLUL, HUWE1, TJP2, RPL31, CRISP3, GNAI1, MYH1, RALA, SEMA4A, EIF3D, CYFIP1, NAMPT, AP2S1, NDRG1, GSDMC, CEACAM6, HDHD2, THOP1, TCP1, HNRNPH3, KCTD12, PLD3, RPL7, PSMB9, URGCP, RPL11, LSM7, EIF3H, DDX3X, KIFC3, NME2, MELTF, SELENBP1, ITPRID2, ARCN1, VCL, TRAPPC3, TARS1, RABIF, KCTD4, GAN, RPS25, PROS1, SUCLG1, STOM, FN3KRP, LGALS3, CRCT1, NLRP6, SNX1, DCTN4, H4C1, KLC1, BRI3BP, NONO, NPEPPS, AKAP4, EIF3F, SLC27A4, DPP4, TMEM167A, TF, PFDN2, PPP3CA, RPL19, LAMP2, DNAJB1, KLK7, EHD4, GPT, ABCF1, PSMD14, EEF1D, ECM1, NUP160, PLD2, SLC39A7, DARS1, YOD1, RPL22, SEC31A, IMPA1, FCGBP, MAN2C1, EMD, GTF2A1, OPRPN, SNRPD2, AP2A1, SMPD1, PRPH, RHOA, RASAL1, PDIA4, SERPINB4, PLB1, ARL8B, ASAH1, H2BC14, XRCC5, ACADVL, COPS5, TRIM16, USE1, TPP2, DIAPH1, SCGB1A1, MVK, LMNB2, CTSD, MVP, SDCBP2, AMY1C, CST5, TPRG1, H2BC9, PRMT5, CSK, S100A6, PSMA5, RAP1B, SIGMAR1, AZGP1, SLC1A7, SCRN3, HSD17B8, ATP6V0D1, PGLYRP2, JUP, CEP76, EIF4A1, SYNGR1, ACTN2, SUN1, CDSN, FH, IL36B, RPL7A, PSMD6, HM13, SRM, EIF4G1, RPE, HNRNPR, ENO3, YWHAG, TTC39B, ACYP2, DUSP14, CARM1, GAS6, CLIC1, LMNA, H3-3A, POR, BANF1, BAG3, ATP12A, PTMA, HBA1, NPC1, CNTN1, BNIP1, SERPINB11, GNA13, ATP6V1E1, ARSA, ANXA4, APOA2, DCPS, CEACAM7, RPS2, OTUB1, PSMC1, STS, AMY1B, PCBP1, PTGES, HLA-DQB1, LAMP1, H3C15, DDOST, CDC50A, RNF170, RPS16, EXOC1, MCM9, RAB21, BLVRB, SERPINF2, RBP4, PRDX2, GCHFR, RNASE3, GM2A, ATP1B1, APCS, PPP1CA, PRPS1, SND1, METAP2, ALDH9A1, ARPC5, LDHA, GBP6, TACSTD2, SERPINB7, LGALS8, EEF1E1, ARF4, FRRS1

Column: 41467_2026_78415_MOESM5_ESM.xlsx-Fig_5B-stroma
Genes (1939): COPS3, LMTK3, NUCLEOLIN, KLC3, HAL, PCYOX1, H2AZ1, ITIH3, SUB1, ARF3, TPRG1, UBC, MYOZ1, LRRC15, DYNLL1, TFG, ANXA9, LTF, NUP210, BABAM2, APPL1, LRSAM1, MYO1D, KRT6B, ARHGDIB, PSMB8, CD44, BKGD, STT3A, SERPINA4, PDHB, COPZ1, TMEM33, SULT2B1, ME1, RARS1, TRIM25, EPS8L1, ANP32A, SEPHS1, EIF3D, PRMT6, CST6, PARK7, ERLIN2, KLK7, RPL30, CDSN, LRBA, CNOT11, SOD2, KLHL18, HADHA, COL1A1, CARD18, CAMK2G, PFN1, RPS15A, TUBA1B, OLA1, DDX46, THBS1, TXNL1, CA3, NOP58, CHMP2B, GSTM3, FAU, RPN1, AIFM1, CALB2, EIF2AK2, SSR4, FLNC, DLST, HIP1R, PITPNA, DDX5, GPD1L, PGM1, EMC10, PGAM2, MYH11, NME1, DSC2, RPS19, IDH1, CIRBP, AQP8, C1S, NSF, RPS28, VAT1, EMD, RTRAF, SKP1, NT5C2, CALR, PLEC, KCTD4, RPS13, HSPB1, PWP1, UQCRB, HTN1, CLIC3, LSM4, FTH1, IMPDH1, IFI30, PLA2G2A, DNAI4, HSPA1B, KPNA3, STXBP1, PEA15, CORO1A, SEC24C, KIFC3, SERPINF2, FH, ITPR3, APOA1, HBA1, ALDH1A3, TXN, HNRNPA1, CTNNB1, PLBD2, ALDOB, CA6, YWHAE, PSMA6, EIF5A, STIP1, CSTA, DPYD, TMEM40, PIAS3, SUMO2, COL4A2, DHCR7, MYBPC1, CYFIP1, PPT1, EIF2S3, NOL12, SEPTIN5, HSDL1, PFDN2, H2AC12, GFAP, YWHAQ, HSPA9, CREG1, ABCF1, TLE3, TJAP1, TM9SF4, APRT, SLC25A12, MTAP, ARPC5, XPO1, KRT3, TMEM50A, SH3BGR, CTSG, ENDOD1, UGGT1, PDIA4, HNRNPA3, EHD4, PPP2R1A, UNC45A, PCBD1, DLAT, RPL15, ENO1, UBA6, NNT, SEPTIN2, PNP, NUCKS1, AUH, ACTR2, MYH15, FCGBP, SCEL, ARF1, RAB5C, PLG, TPM2, DAD1, FBXO45, IDUA, SRSF3, P4HB, GSTA1, RPL4, PSMB9, ACTN2, MAP2K2, MYL12B, SF3A2, RAB10, PACSIN2, CBX1, TUBB4B, CPQ, HNRNPK, FAM25A, CYB5R3, ANXA6, PPA1, DLD, EEF1G, RBM3, ESYT1, PLA2G4E, MYH7B, ATP6V1F, HEPHL1, KRT27, PDLIM2, ATP6V1G1, ALDH16A1, GGCT, MYO6, LYPD3, PFDN4, FSCN1, G6PD, HYI, APPL2, BAG1, CNDP1, SERPINA1, ACTR1A, TNNI2, ISOC1, MYO18A, CRISP3, STAT1, UBE2V1, TRIM16, UBE2N, BRI3BP, TCHH, CUL5, SNX12, MYL11, ERLIN1, PHB1, F5, EEA1, CCAR2, PSMC6, PPP3R1, RAB3GAP2, IER3IP1, IQGAP1, ACTN1, SSR3, TRMT13, EIF2S1, RO60, GART, PRH1, CAPRIN1, LMX1B, IPO5, IPO7, NLRP10, QDPR, PFKP, LCAT, LY6G6C, VAPA, SGSH, HARS1, SNRPD1, MAP1LC3B2, NEU2, RHOA, SMPDL3A, OPRPN, RDX, LMNB1, ZNF185, MELTF, CACNB1, CEP41, PSME2, H2BC12L, CA2, SEC23B, IL18, TGM3, STARD5, PF4V1, KTN1, SRSF2, PYCR3, MACF1, STRAP, KIF13B, CDC42, ALAD, TMSB4X, RPS15, PIP4K2C, MUC7, TYMP, TPP2, ENO3, CPN1, CYC1, CCT6A, RPS24, POSTN, PLTP, CBX8, TAPBP, NLRP6, LBP, LAMC1, GSPT1, PCMTD1, MVK, HSD17B4, DDX17, DPYSL2, IDH2, SDCBP2, CPM, BPIFB1, ATP5F1E, SRPK1, FKBP2, ACADS, NPEPPS, RTN4, MYL3, EZR, SEMG1, FGG, LAMTOR3, IRAG2, CALU, APOC1, TPP1, EIF3J, PPCS, RPL6, U2AF2, KNG1, PKM, SERPINB4, CSK, PHGDH, COMP, H2BC9, DNASE2, EEF1D, ANXA7, H3-4, ERMP1, PRPH, RPL11, ZNF26, MAN2C1, RPS27, CASQ2, TMED8, TF, TNNC1, WDR77, CRYBG1, TOM1, ATP2A1, TAGLN2, CALM3, NAPRT, NAXD, F9, SERBP1, RPLP0, LUM, CFH, HMGCS1, GPHN, MYL1, SEPTIN7, CYP4F22, GDPD3, CENPI, H3C15, AZU1, GDI2, PPIB, JUP, LSM8, GAA, VAPB, PYGB, GAK, CAMK1D, STK26, WDR19, SERPINB1, HMOX1, MUC3B, EPPK1, AP2A1, SDHB, GNS, MYL4, IGFALS, FUS, B2M, QARS1, RASAL1, MAP1LC3B, IL37, PPID, ETF1, MUC2, ADH7, SYNGR2, SLC25A3, AKR1B10, C4A, QSOX1, SPOCK2, ALOX15, NDUFB9, KHSRP, H2BC17, PLB1, GCN1, ATP6V0A1, ALDH2, PROS1, MYH2, DNAJB1, TOM1L2, GMPPA, PSMB3, HTATSF1, DDX10, RBBP4, FARSB, S100A10, ATP1A3, ORM1, CAPZB, AMIGO1, SACK1H, PRKCD, MAP1LC3A, MYG1, UBA52, ME2, VSIG10L, PAICS, H3-3A, RPS8, ACOT7, MYOM2, RPS4X, FCN3, TNRC6A, FKBP1A, GYS1, SUOX, EIF4E, IMPA1, SEPTIN8, ADH1C, MDH2, COXFA4, CKM, SAA4, SERPINC1, FGB, C1QA, GOT1, PURB, RPL14, RPL10A, CTSB, SCGB2A1, UPK3BL1, MPI, HADH, TWF1, PRDX5, ETFA, LTA4H, ITPKC, TPR, TRIM28, SRPRB, RBMX, DNASE1L2, DDB1, PF4, CDC50A, APC2, RPL26L1, HLA-DRA, AP4M1, PGP, MUC5AC, MAB21L4, EIF4A3, SARS1, NAP1L1, HNRNPM, AP1B1, CST3, MAT2A, RPL21, SPAM1, EIF1B, TTN, RAD23B, KRT9, PLSCR3, VARS1, SPRR3, ARSF, SUMO3, AHSA1, RYR3, LAMA2, PODNL1, SEC61B, GRHPR, BPNT1, GSTO1, GALNS, ALYREF, HEXA, EIF4A1, UBE2I, VTN, PSMD13, PUF60, NUDT5, H2AC7, HEBP2, GLO1, ACAD9, ANXA5, ERP44, HP, RYR1, SCGB1D2, CPA2, C4BPA, PLK3, HDHD2, SDCBP, LDHA, PRDX4, PROC, DYNLL2, MTHFD1, VCP, C8B, AHSG, GLA, LGALS3BP, COPG1, TGFBR3, RBM41, CCNL2, LNPEP, HPCAL1, DYNLRB1, SLCO1B3-SLCO1B7, CASP14, CPE, MYH14, MYDGF, CPB2, PLA2G4D, NAMPT, PODXL, PEF1, UBA1, RAB21, GOLM1, PLA2G4A, GLUD1, VPS18, NUDT21, RPL13, PDCD6, PPP2CB, XRCC5, TIMP2, COL11A1, EML2, CHI3L2, PAK3, SUCLG2, BIN3, LMAN2, ANXA8, AP2M1, SDR9C7, RPS9, PRKDC, CAPS, AKR1C2, PZP, GMPPB, TMED2, FLNB, SRM, LASP1, EHD3, PSMC3, RPS2, COPS5, PLAA, ZNF510, SSB, FASN, PDHA1, EIF1, PGK1, NT5C3A, DSC3, SERPINB7, MYO5C, AHCY, RABIF, APOB, RALB, CALML3, IAH1, TUBB6, POR, GPLD1, RPS27A, RAE1, CKMT1A, RAB25, ITIH2, CAB39, HPR, GCA, UBB, DDX39A, AP1M2, DYNC1H1, A1BG, ACADVL, H4C1, GSDMA, VCL, RPL13A, DUSP14, CARHSP1, IL1RN, A2M, KRAS, HSPD1, SAR1B, VBP1, CAPNS1, LUC7L2, ARSA, JCHAIN, DPP3, CAV1, VPS41, HUWE1, LOC102723407, PSMC5, RPS21, FAT1, DDAH2, CSNK2B, PLS3, TRAP1, CDH9, NCALD, RPS25, ATP6V1C2, ECHS1, GPD2, USP11, NRAS, DNAJA1, P4HA1, TPM1, ELAVL1, HSPB8, PRDX1, CEACAM6, ACOX1, EWSR1, PPBP, DDT, AP3B1, CRMP1, RPL22, PSMC1, MVD, ACP7, GNPDA1, ACTN4, TP53I3, SLC3A2, ADSS2, STARD10, NAXE, GPT, AKAP13, CPA4, VPS26A, FN1, SLC1A7, DBI, PSME1, TNNC2, SEC23A, ATP6V1D, PRPF19, PGM2, BLVRA, TACC2, H2BC4, COPB2, GSS, KLK13, DPP7, KLK10, CAST, IDS, ATP5F1B, ALDH7A1, RPL29, RAB14, S100A7A, H3C1, PGRMC2, LMX1A, ILF2, EPX, PFN2, RPSA, APOC3, DSC1, COL4A1, APOM, GLOD4, PSMB1, SRSF1, RPS18, ALOX12B, NAPA, LMTK2, GAPDHS, ARL1, MGST2, NDRG1, GSR, TOLLIP, CDH13, TMCO1, UQCRFS1, AMPD3, ARG1, TUBB3, TMOD1, CYCS, CKAP4, PGLYRP2, IVD, SHPK, CAPNS2, SERPING1, EPN3, DPYSL3, DDTL, SRP9, MLXIP, HMGB3, CNN1, AGBL2, GPNMB, TKT, GLUL, APOA2, F7, FCHSD1, TPD52L1, DNPH1, APOE, ATP6V1A, HNRNPU, GC, PMP2, GAN, ALDH9A1, MFGE8, RBM14, AKR1B1, CKB, ECH1, CST4, HMGB1, DNPEP, PLP2, H2BC13, HK1, EHD1, NDUFS1, TUBA4A, LAMB1, APMAP, SYNCRIP, S100A14, TPD52, RPL17, HNRNPL, NPC2, COL12A1, RRBP1, SF3B1, PRXL2A, BCORL1, PTGES3, DECR2, SUN1, COX5B, RCC2, ILF3, RAP1B, ADIPOQ, FBP2, MTPN, RPL31, KLK11, AK2, FBL, SLCO1B1, RNASE7, AFM, SYPL1, MYH4, PSME4, NUDT16L1, LGALS7, SERPINA10, CLPTM1, EIF4G1, ACTA1, KPRP, BTN1A1, CLIC1, COL6A3, ARF6, OTUB1, ACTR3, RNPEP, TMEM205, OXCT1, PSMA1, MLF2, JMJD7, H2AC14, PLCD1, NIT1, VPS4B, CSN2, GM2A, FLNA, MBL2, MAPRE1, NUTF2, EIF3L, ZNF454, PFKL, CNDP2, CFL2, TMED9, GLRX3, SMR3B, GUSB, RSU1, SPCS3, IST1, APOF, AKR7L, LCN2, ASAH1, HM13, CUL3, PCBP1, PSAPL1, AKR1A1, STOM, MYL9, H2AC21, ACTBL2, PITPNB, HAPLN4, HABP2, EIF3C, ANKFY1, ALPL, HAGH, C8A, ECPAS, TXNDC5, CERS3, EPS8L2, PGD, PSMD9, HAO1, APOD, ARPC4, OFD1, CENPE, TMED4, YWHAZ, SOD1, CALB1, LY6D, ZSWIM9, ACAA2, BIN1, PYGM, EIF3H, ANXA4, PDIA3, EIF4A2, TXNRD1, GMFB, QPCT, RPL3, ADPRS, LGALSL, EIF3G, HSPA4L, ACTB, CCDC47, RPS3, RPL34, RNH1, ALDH1A1, S100A8, DDX39B, COL6A1, UGP2, F10, KRT13, KYAT3, PSMD8, RAB5A, RPL18, GLTP, GDI1, ESD, A2ML1, UPF1, ELL, CROT, TPI1, S100A16, EFTUD2, ACADM, PHB2, HEXB, SERPINF1, PDCD6IP, CGN, NME2, LMNA, RB1CC1, FRRS1, DES, PSMD12, ZDHHC18, NCCRP1, KLK14, RPL27, BAG3, PRDX6, PTK6, YWHAH, SNX1, ITIH4, RPL5, KLK5, VTA1, GPRC5A, MYL10, CSE1L, C9, SLURP2, GFUS, PPP1CB, NPC1, IGLL5, NUMA1, SUMO4, PABPC1, TMEM43, TJP2, PTPRE, NAGA, PAXX, MYBPC2, CORO1C, ATP6AP2, GGH, CCT4, RAB1B, MYH1, RPS6, HNRNPC, RALA, RPL7A, HADHB, GAPDH, ALDH6A1, PM20D1, H2BC5, CP, TAGLN, KIR2DS3, ITPA, AHNAK2, LACRT, EPRS1, SH3BGRL3, RAB11B, PREP, ALDOC, TNNT1, DHRS11, CCDC6, GLS, CALML5, MBD2, CKMT2, NES, ARPC3, F13B, HSD17B10, GNB1, MAPRE2, EEF1E1, RAB1A, UBL3, RRM1, SELENOP, CAPN1, CSNK2A1, SLCO1B3, TTLL12, HSPA4, LMO7, UFC1, RPS26, PSMA7, ABCD3, VWA5A, HSD17B8, PIGR, TLN2, SCARB2, PPIC, CLTC, PSMA2, HNRNPDL, RAB18, SNRPF, ATP5F1A, HSPE1, FUBP1, PRR27, ABRAXAS2, ACTN3, AGR2, H2BC11, SAA1, TIMP1, ARHGAP1, SEC31A, HNRNPAB, YOD1, SBDS, ACTR10, CTNNA1, C3, TPD52L2, HECTD1, MYH3, PDLIM5, SCPEP1, USP15, CSDE1, LHPP, YARS1, RUVBL1, S100A7, IL36RN, CNP, RAB35, COPA, TLN1, SERPINB3, CBR3, PSMD7, PYGL, SRSF7, ANKRD35, APCS, EEF1B2, HMGN1, RAB6A, SELENBP1, FABP7, MYO1E, SPTBN1, AGL, DERA, OPLAH, H1-5, ATP12A, LDHB, UBE2D3, BLMH, BPIFA2, ARF5, EIF4G2, LYZ, ERH, RPS5, PRRC1, NQO2, EIF3E, SF3A1, UFD1, GMPR2, FUCA1, H2BC18, IMPA2, GLRX, IL36B, S100A12, PRTN3, MAGOH, SERPINA3, ATP2A2, CDC42BPA, PPIA, USP14, MANF, UGDH, GRK2, TGM1, RPL35, ADAM10, NUP160, MRPL12, CHMP1A, IDE, HSP90AA1, ANXA2, SH3GL1, PRMT5, TCP1, C6, PRDX2, PRR14L, SPTBN2, IVL, STS, AHNAK, RPL9, LGALS3, TUBB, PITHD1, COL2A1, COPB1, LCN15, RER1, CDH1, NSFL1C, SNX3, DDX3X, WDR45B, DSTN, SLC25A5, ARPC2, ARCN1, THYN1, HOOK1, NIBAN2, TUBA3D, RPS16, DNAJA4, ALOX15B, SPAG9, AZGP1, SVIL, NEB, CBR1, C1RL, IMPDH2, S100A11, H1-4, C8G, MYH6, ARPC5L, PSMB4, SPTAN1, WARS1, PRPF8, SRSF8, EPS15L1, GPC5, C4B, PSAT1, NAGK, PMVK, SORD, HNRNPH1, HSP90B1, TDP2, SERPINB13, VIM, AMY1A, CSN3, LXN, BTF3L4, RPN2, ALDOA, H2BC21, PSAP, DSP, FAH, ALS2, CEACAM7, HTN3, SOD3, NIT2, MYH8, ESYT3, BTF3, TNNI1, GCHFR, MUCL1, ATP6V1B2, ITIH1, RPS3A, HRG, LYPLA1, KPLCE, TREX2, FABP5, MESD, PPP2CA, H2AZ2, CAND1, ACP1, TUFM, KIR2DS1, PI4K2A, NPM1, UCHL3, RPS17, HAO2, PSMD5, H3-7, AOC3, AKR7A2, PRSS2, HPGD, KCTD5, CHMP1B, UCK2, CSNK2A2, LAD1, RAB5B, EFHD2, PTBP1, GANAB, C7, WDR1, CCT2, ADH6, F12, BTD, ATRN, GBA2, GABARAPL2, MAN2B2, FARSA, U2AF1, PTBP3, MUC5B, PPP1CA, LARS1, MYL12A, CST1, BICDL2, TARDBP, EEF1A2, OXSR1, USO1, GTF2A2, CUL2, RPL24, NUCB1, TIAL1, MACROH2A1, MAPK14, BNIP2, PRKCSH, PSMC4, ARHGEF10L, PKP3, CFI, PON1, CHI3L1, MAPK13, SF3B3, LANCL1, NAV3, HPRT1, ACP3, UQCRC1, F2, PLBD1, CPNE3, PA2G4, ZNF628, ZG16B, EIF4H, ATP1A2, AMY1C, SNAP29, RPL7, NDUFA13, CAPZA2, PLCB3, CYSRT1, PRSS3, APEH, SDHA, BANF1, FUBP3, NUDT16, MTCH2, TALDO1, NONO, CAPN2, BLVRB, VDAC2, YWHAB, SERPINB6, CPN2, PSMD14, RPE, PRB4, NOTCH3, SEMG2, TAGLN3, S100A4, NARS1, ADGRG6, RTCB, MYH13, NADSYN1, MAGOHB, SACK1D, EMC1, HPX, BCAP31, H2BC12, COPS6, H6PD, HSPA5, RPS7, PSD2, PCBP2, CAP1, HSPA2, AMY1B, SPR, NIPSNAP3A, PRKAR2A, PSMA3, EPHX2, CCT5, GSDMC, PTGS1, CTSH, ANP32E, DMBT1, RPS23, PMEL, NEFL, U2SURP, SRSF6, STK24, PEPD, PABPC4, MEMO1, CAPZA1, SPTLC1, ACAP1, MGP, MMP7, GNA13, WDR91, MVP, DIP2B, AQP5, KRT79, TXNDC17, EEF2, SSR1, ARPP21, ABHD17B, METAP2, MIEN1, UEVLD, TMEM256, LDHC, LRRC59, S100P, PRELP, TCN1, KRT78, ITGB6, PRDX3, GK, WDR88, NCSTN, PCNA, ATP6V0D1, GPI, MPST, TUFT1, SERPINA5, KLK6, MAT2B, PPL, ETFB, KRT1, KLHL41, DDOST, CS, CUTA, PDIA6, CCT8, HSP90AB1, CFB, GET3, GDA, LCN1, AMPD1, SERPINA6, YBX3, YWHAG, KRT32, ACAA1, BRCC3, GSTP1, S100A2, TNPO2, ACYP2, EIF3F, GSN, ASL, SNRPG, CLIP1, RNF39, TNNT3, CTSA, MAPK1, DHX9, SERPINB2, PSME3, PSMD2, NAPG, XPNPEP1, TGM5, LAMP1, MYO1C, CFL1, SEC22B, WASF2, EEF1A1, SERPINB8, RPS20, RPS14, H2BC14, TNPO1, PIP, DPP4, UROD, B4GALT1, GK3, AFF1, CROCC, RPL23A, CRCT1, DDX1, TMOD4, HRAS, DDX6, CALM1, TSN, NIF3L1, F11, AMBP, CTBP1, C1QBP, RAP1A, PGK2, CRNN, CCT7, HSPA6, CAT, ALDH3A2, DARS1, ACOX3, PRCP, SDR16C5, SERPINA12, RPIA, RAC1, SERPIND1, PAFAH1B1, CTSV, ATP6V1E1, RAN, MSN, CRYZ, SND1, ANAPC5, CAVIN1, ARHGDIA, C1R, CTSD, PLD3, SERPINA7, S100A6, CST2, ANXA1, RPL26, AGT, CLINT1, PSMD6, HMGN2, SIAE, MSL1, MATR3, RPL10, ARF4, CLEC3B, CCDC68, PTMA, MATN1, NAGLU, C1QC, GALK1, SUCLA2, LDB3, METTL17, PFKM, PRMT1, NUP107, XRCC6, MYL6, SUMF2, IARS1, HNRNPR, ILK, CRABP2, CDC34, OGDH, ATIC, CFHR1, SH3BGRL, CTSC, LMNB2, EMC7, RPL35A, GPX3, KLK3, GBA1, ALDH4A1, LPA, FGA, VDAC1, ACO2, UPK3BL2, LMAN1, STAT3, FDPS, EIF3I, NUCB2, TMOD3, UBE2L3, PRPSAP2, PSMB2, TPPP3, PSMB6, PFAS, RPL28, LCP1, CCT3, PDHA2, PADI1, PSMC2, PLXDC2, USP7, SET, KRT18, FBLN1, TPM3, TIA1, BICD2, IGFBP3, GNAI1, HPCA, CHMP4B, TMED3, RPTN, ANXA3, DNAJA2, OGDHL, TGFBI, GPD1, PPP2R2A, SCGB1D1, GCLC, APOA4, HLA-A, S100A9, TSG101, KLK9, CTBS, KNL1, DCD, TMEM109, CBX6, ERBB2, CEACAM5, CALM2, TUBA3C, GPX1, NHLRC2, LSM2, ADK, AIMP1, RTN3, RPL18A, TRIM29, GLB1, DYNLT1, NKPD1, ACTA2, ELOVL4, NUDC, PRSS8, USP5, DCN, DECR1, CPNE1, CANX, CRIP2, RPLP2, ENDOU, C1QB, KLKB1, H1-0, ACAT2, RDH12, RUVBL2, ANXA11, RPS10, RBP4, HNRNPH2, TTR, MMP9, HNRNPUL2, MDH1, ERP29, LSM3, HSPA1A, RPS11, BAIAP2, RABGGTA, DCXR, MSLN, DBNL, PURA, SEC61A1, U2AF1L4, COX5A, SHBG, SRL, ERAP1, MAL2, DTD1, MYOM1, SNRPD3, TUBB2A, CTHRC1, PRSS53, DHX15, CFD, NID1, CETP, SNX6, PSMA4, PLA2G4B, VWF, C1orf116, HNRNPH3, PLIN4, LSM6, NMNAT1, PGAM1, ARHGAP29, ASS1, AK5, CD14, LAMP2, DSG1, HSPG2, NUP62, ALOXE3, MIF, WBP2, PSMB7, NAP1L4, PEBP1, AK1, ECM1, DYNC1LI1, RPS12, PKP1, TMED7, AGO1, CAMP, SNRPN, ACADL, CYB5A, MARCKS, CD5L, FKBP4, CTTN, ALDH3A1, ATP1A1, SUN2, BPIFA1, PIN1, SERPINB12, G3BP1, COTL1, PGRMC1, HYOU1, HBB, EIF6, TJP1, MLEC, H2AJ, PSMD3, KPNB1, LORICRIN, CAMK2D, SFN, ACER1, APOH, ELANE, C2, PRR4, CSTB, RPLP1, MPO, NACA, REXO2, ABHD14B, CYB5R2, RPL23, ENO2, FAM25G, ARL8B, RPL8, EVPL, HNRNPA2B1, PRPS1, H1-10, EIF3B, NRAP, SCP2, CSNK1A1, LPO, VPS35, RPL19, AP2A2, SERPINH1, CMPK1, SERPINB5, RAB2A, PLCXD1, SRP14, TNIP1, H2AC11, SERPINE2, KYNU, EXOC1, CHP1, CAPG, UFM1, LRG1, RCC1, PRB3, TMED10, DNM2, FAM25C, FMOD, RPL38, SCGB2A2, HSPA8, APOL1, ORM2, HDLBP, ATP1B1, ANKRD22, SMPD1, MYL2, CORO1B, PABPN1, MT-CO2, PSMB5, GARS1, TPM4, MAN2B1, CACNA2D1, RPEL1, VDAC3, F13A1, CLTB, DCTN2, SSRP1, COMT, SNX2, GOT2, SEPTIN9, LAP3, ACP5, MYD88, ABI1, VPS26B, SFPQ, SLC27A4, TPT1, IL36G, PML, GNPNAT1, SNRPD2, RNASET2, SRI, PGLS, PSMB10, ACLY, APOC2, H2BC15, CD59, RPL27A, SNRPB, HPSE, GNPDA2, FAHD1, MYH10, MYH7, RACK1, CPNE8, DCTN1, EXOC3, SMPD3, PCMT1, SNRPE, PSMD1, COPE, NPEPL1, AGA, UCHL5, MYCBP2, ASPRV1, ARPC1A, SBSN, MYH9, C5, EIF3CL, NDRG2, GRB2, CRYAB, PSPH, FBP1, POF1B, RAB7A, HNRNPD, PRKACA, SRCIN1, PSMD11, CLU, NRDC, PPP1R13L, H2BC3, IDH3A, RPL12, DNM1L, SNU13, SUCLG1, EIF3A, SNAPIN, AGO2, KIF5B, COL1A2, PSMA5, PHKB
